Paper: PMC7658688
Source: Rummagene, which extracts columns of genes from supplementary tables. Genes are given as human symbols even where the study used another organism, and not in the table's order.

Column: 9143695.f2.docx-0-Unnamed_0; 9143695.f2.docx-1-Unnamed_0
Caption: Supplementary Table 1: survival analyses between patients' overall survival and 14 gene expression levels in the TCGA dataset. Supplementary Table 2: survival analyses between patients' overall survival and 14 gene expression levels in the GEO dataset  Click here for additional data file
Genes (14): ABCC9, ADAMTS16, BTBD16, CALD1, DGKI, HOXB3, HOXB6, MOGAT2, OLFML2B, PALLD, PRRX1, SPINK4, SPON2, TNC
